Paper: PMC8327210
Gene lists read by software from the paper's tables and supplementary files (Rummagene). Names were converted to human gene symbols, whatever the organism studied; row order is not kept.

Column: Table_3.XLSX-CRP-Unnamed_1
Caption: (P-value/number of genes) found in CRP and MCP1 data, respectively, regardless of tissue types (**Supplementary Table 3**)  Significant TWAS associations  Click here for additional data file
Genes (732): AARS1, ABHD1, ABHD12, ABHD16A, ABO, ABT1, ACADS, ACO2, ACP2, ADAM15, ADAR, ADCY3, ADH1C, ADORA2B, AFF4, AGPS, AIM2, AKIRIN2, AMT, ANGPTL6, ANO7, ANXA4, AP4M1, APOBR, APOC1, APOLD1, AQP10, ARFRP1, ARHGAP1, ARHGEF28, ARIH2, ARL14EP, ARTN, ASH1L, ASPHD1, ATF6B, ATP13A1, ATP1A2, ATP5MF, ATP6V1G2, ATP8B2, ATRAID, ATRIP, ATXN2L, B3GALT4, B3GAT3, B4GAT1, BAAT, BAG6, BANF1, BCAM, BDNF, BGLAP, BHMT, BICDL1, BID, BIN1, BLK, BLOC1S3, BLTP3A, BMAL1, BMP8A, BMPR2, BNIP3, BOLA2, BPTF, BRMS1, BTBD2, BTN3A3, BTNL2, C12orf43, C17orf107, C19orf47, C1QTNF4, C2, C3orf18, C4A, C4B, CABP1, CAD, CAMKK2, CARD9, CARS2, CASTOR2, CBL, CBR1, CBR3, CBY1, CCDC171, CCDC71, CCHCR1, CCM2, CCNL1, CD164, CD1E, CD300E, CD300LF, CD33, CD79B, CDAN1, CDHR4, CDK2AP1, CEACAM19, CELF3, CELSR3, CENPM, CENPO, CENPV, CENPX, CEP192, CEP41, CERS6, CFB, CGREF1, CHCHD5, CHLSN, CHRNB2, CHRNE, CHST10, CHTOP, CIDEA, CLASRP, CLDN23, CLEC18A, CLEC18C, CLIC1, CLIC3, CLN3, CLOCK, CLPTM1, CNNM4, CNPY4, COL11A2, COQ5, COQ8A, CORT, COX6A1, CPSF4, CREB3L4, CSDC2, CSNK1G2, CSNK2B, CST6, CST7, CTSB, CTSW, CUTA, CYP21A2, CYP26B1, CYP3A5, CYP3A7, DAGLB, DALRD3, DAXX, DCAF4, DCST2, DDAH2, DDT, DDTL, DDX17, DDX19B, DDX39B, DDX42, DEMA1, DEPTOR, DFFA, DGAT2, DHRS9, DHX36, DMGDH, DMPK, DNAH17, DNAI4, DNAJC27, DNAJC6, DNAL1, DOCK7, DOP1B, DPP3, DPY19L3, DPYSL4, DSTYK, DXO, DYNC1I2, DYNLT5, EDEM3, EEF1G, EHMT2, EIF2B4, EIF3C, EIF3CL, ELL, ELMO1, ELP5, EMILIN1, EML3, ENTPD6, ENTR1, ENTREP3, ERCC2, ETFA, ETS2, EVI5, EXOC3L2, EXOSC6, F2, FABP1, FADS1, FADS2, FAM167A, FAM168A, FAM180B, FAM227A, FAM228A, FAM86B1, FANCA, FANCE, FASTKD1, FBLN7, FBXO46, FCER1A, FDFT1, FDPS, FGD4, FGD6, FIBP, FKBP10, FKBPL, FLOT1, FNBP1L, FOXD4L1, FOXO6, FRK, FUBP1, FUT2, GATAD2A, GATC, GBA1, GCKR, GCN1, GCSAML, GDF9, GDPD1, GEMIN7, GIMAP7, GINM1, GIPR, GLMP, GLS, GMCL1, GMEB2, GNGT2, GOLT1B, GPANK1, GPATCH11, GPER1, GPR137B, GPR19, GPSM1, GPX1, GRAP, GRM2, GSDMA, GSDMB, GSK3B, GTF2I, GTF2IRD2, GYS2, H2AC11, H2BC5, H4C8, HDLBP, HEATR4, HELZ, HEMK1, HGFAC, HIVEP3, HLA-B, HLA-C, HLA-DMA, HLA-DPA1, HLA-DQA1, HLA-DQA2, HLA-DQB1, HLA-DQB2, HLA-DRA, HLA-DRB1, HLA-DRB5, HP1BP3, HPD, HSD17B12, HSF2, HSPA1B, HYCC1, IFITM3, IFT70A, IGFL2, IGSF8, IHO1, IL18R1, IL18RAP, IL1R2, IL1RN, IL20RB, IL23A, IL33R, IL4R, IL6R, ING1, INKA1, INO80E, INPP5E, INTS15, IRF5, ITGA9, ITGB4, JAK1, JAZF1, JMJD7, JMY, JOSD1, KCNN3, KCNN4, KDELR3, KDM5A, KHK, KLC3, KLF14, KLHDC8B, KRTCAP3, L3MBTL2, L3MBTL3, LAMTOR4, LAT, LATS1, LBHD1, LCMT2, LEPR, LEPROT, LHCGR, LIME1, LIPA, LIPF, LKAAEAR1, LMAN2L, LRP4, LRRC25, LRRC43, LRRC57, LRRFIP2, LTA, LTAP1, LTBR, LTK, LY6G5B, LY6G5C, MADD, MAFF, MAMSTR, MAP1A, MAP1LC3A, MAP3K10, MAP3K20, MAP3K6, MAPDA, MAPK3, MAPRE3, MAS1L, MAU2, MED24, MEI1, MEIKIN, MEST, METAP2, METTL15, MICA, MICAL3, MICB, MIF, MLEC, MLXIPL, MMP19, MON1A, MORN3, MPIG6B, MPV17, MROH6, MS4A2, MS4A4A, MS4A4E, MS4A6A, MSH5, MSRA, MST1R, MSTO1, MTA2, MTCH2, MTMR9, MTX1, MYBPC3, MYO6, MYPOP, MYRF, NABP2, NAGLU, NAXD, NCF1, NCK1, NCKIPSD, NCOA1, NCOA6, NCOA7, NCOR1, NDOR1, NDUFAF1, NDUFAF3, NECTIN2, NEDD4L, NEIL2, NEK6, NEK8, NELFB, NELFE, NEURL2, NFATC2IP, NFKB1, NICN1, NINL, NLRP3, NPC1, NPEPL1, NPIPA5, NPIPB11, NPIPB12, NPIPB6, NPIPB7, NPIPB9, NR1H3, NRBP1, NRM, NT5C, NT5DC1, NTN5, NUCLEOLIN, NUDC, NUMA1, NUP160, NUP43, NUPR1, NUSAP1, OASL, OIT3, OPRL1, OR2B11, ORAI1, OSER1, OSGIN1, OVOL1, OXCT2, OXR1, P2RX4, P2RX7, P2RY11, P2RY12, P4HA2, P4HTM, PABPC1L, PABPC4, PACS1, PAPOLA, PAQR6, PAX8, PBX2, PCCB, PCIF1, PCMT1, PCMTD2, PDE11A, PEX14, PGS1, PHETA2, PIGL, PIGV, PKD1, PLA2G6, PLCG2, PLD2, PLTP, PMF1, PMM1, PNMA1, POFUT4, POLR1B, POLR1G, POLR3H, POP5, POP7, POU5F1, PPIF, PPM1G, PPM1N, PPP1R18, PPP1R37, PPP1R3B, PPP2R3C, PPP3CB, PPP5C, PPP6R2, PPT2, PRAG1, PRKAB1, PRKAR2A, PRMT1, PRORP, PRRC2A, PRRT1, PSD4, PSEN1, PSMA4, PSMC3, PSRC1, PTGR2, PTPMT1, PTPN12, PTPN2, PTPN23, PTPRF, PTPRJ, PVR, PYGB, PYHIN1, PYURF, QRICH1, RAB1B, RAC3, RAD23B, RAD51C, RANBP17, RAPSN, RBM6, REEP2, REPIN1, RERE, RFT1, RFX5, RGS17, RGS19, RHOF, RIOX1, RNF123, RNF208, RNF5, RNFT1, ROM1, RPAP1, RPAP2, RPL3, RPS6KB1, RTEL1, S100A1, S100A4, SBK1, SCAMP3, SCAP, SEC16A, SECISBP2, SELENOI, SEMA3F, SEMA4D, SEMA6C, SEPTIN4, SERPINF2, SETD2, SETD4, SETD9, SF3B2, SFTA2, SGF29, SGSM2, SH2B1, SHC1, SIRT4, SKIC2, SLAMF1, SLAMF8, SLC12A5, SLC13A3, SLC25A17, SLC25A44, SLC35D4, SLC35F6, SLC35G2, SLC35G5, SLC39A13, SLC43A3, SLC4A1AP, SLC5A6, SMCR8, SMDT1, SMG5, SNF8, SNRPC, SNRPF, SNU13, SNX17, SNX20, SNX32, SOD1, SPACDR, SPATA25, SPATA2L, SPATA31H1, SPATA33, SPHK2, SPINK8, SPIRE2, SPNS1, SPPL3, SPRYD4, SPX, SRA1, SRGAP3, SSBP4, ST3GAL3, STARD10, STAT2, STEAP1B, STMN3, STRN, STX16, SULT1A1, SULT1A2, SULT1A4, SUMO2, SUN2, SUPT4H1, SYMPK, TAF6, TAGLN2, TAP1, TAPBP, TCEA2, TDRD10, TEF, TES, TEX264, TFEB, THBS3, THUMPD3, TIGD3, TLCD2, TLK1, TM6SF2, TMED5, TMED6, TMEM120B, TMEM219, TMEM225B, TMEM258, TMEM79, TMEM87B, TMOD2, TNFRSF1A, TNFRSF6B, TNIP1, TNKS, TNPO1, TOMM7, TOP2B, TRAF3IP3, TRANK1, TRAPPC14, TREX1, TRIAP1, TRIT1, TRMT11, TSC2, TTBK2, TTC19, TUFM, UBA7, UBASH3B, UBE2Q2, UCN2, UNC119B, UQCC3, USP3, UTP15, VARS2, VIT, VPS13C, WDR6, WWP2, XPNPEP3, XRCC6, ZBTB22, ZBTB46, ZFP30, ZFP90, ZFPM1, ZGPAT, ZHX3, ZKSCAN1, ZKSCAN5, ZNF112, ZNF155, ZNF180, ZNF221, ZNF227, ZNF233, ZNF234, ZNF235, ZNF296, ZNF316, ZNF322, ZNF408, ZNF467, ZNF496, ZNF507, ZNF555, ZNF568, ZNF569, ZNF597, ZNF649, ZNF652, ZNF655, ZNF793, ZNF853, ZNF875, ZSCAN21, ZSCAN25, ZSWIM7

Column: Table_3.XLSX-MCP1-gene_name
Caption: (P-value/number of genes) found in CRP and MCP1 data, respectively, regardless of tissue types (**Supplementary Table 3**)  Significant TWAS associations  Click here for additional data file
Genes (16): AIM2, CCR1, CCR3, CCR9, CTSS, CXCR6, ELAVL2, FCER1A, FYCO1, GOLPH3L, KCNJ10, LIMD1, LTF, SACM1L, SEC22C, SETDB1

Column: Table_2.XLSX-Brain_-_Hypothalamus-ID
Caption: signals (Plastira et al., 2016). DLG2, which was downregulated in hypothalamus tissues with MD (**Supplementary Table 2**)  Significantly differentially expressed genes in MD analysis. All limma-voom differential expression results, including limma reports, MA plots, and volcano plots, can be found at: https://doi.org/10.5281/zenodo.5075921  Click here for additional data file
Genes (36): ADAMTSL4, ADH7, ASIC1, B3GALT2, CD8A, CHAD, CHRM5, CNTNAP2, CPT1C, CYP4A22, DLG2, DNAJC28, DPYSL5, ELFN2, FRMPD1, FUT3, ITGB8, LINGO1, MICA, NRIP2, PLD5, RASGRF1, RIMS1, RPGR, RPH3A, S100A2, SLC35F3, SLITRK1, SLITRK2, SMIM18, SYN3, SYT15, SYT3, TRIM67, USP53, ZNF217

Column: Table_1.XLSX-Adipose_-_Visceral_Omentum-Unnamed_1
Caption: tissues (Figures 2A,B). A large number of significant DEGs identified by our CVD model (**Supplementary Table 1**)  Significantly differentially expressed genes in CVD analysis  Click here for additional data file
Genes (76): ACOT4, ACVR1C, ADIPOQ, AGPAT2, ARPP21, ASAH2, ASPNAT, AZGP1, BOK, CALB2, CAMKV, CEBPA, CIDEA, CIDEC, CPLX2, DMRTA1, ECHDC3, EPB41L4B, EPB42, FASN, FBXO27, GFAP, GLIS1, GPAM, GPD1, GPT2, GYG2, HCAR2, HEPACAM, ID1, KCNIP2, KLHL31, KRT79, LDHD, LGALS12, LIPE, LPL, LRRIQ3, MAL2, MESP1, MOGAT1, MRAP, MRAP2, MYH14, MYO16, NMB, NTSR2, NWD2, NXNL1, OXT, PC, PCK1, PDE3B, PFKFB1, PLAAT5, PLEKHG6, PLIN1, PLIN4, PLIN5, PNPLA2, PPP1R1A, PRKAR2B, PRRT4, PTGER3, RBP4, RETSAT, SLC19A3, SLC29A4, SLC7A10, SPX, SYCP1, TAGLN3, TM7SF2, TMEM52, TRARG1, TTPA

Column: Table_1.XLSX-Artery_-_Tibial-ID
Genes (86): ADM2, ADRA1A, ANO5, ARL4C, ARPP21, ASTN1, ATP6V0D2, BIRC5, CAPN6, CARTPT, CATSPERD, CCL3, CCL3L3, CCL4L2, CCL5, CCR5, CD180, CD2, CD28, CD52, CD83, CDH19, CHODL, CNTN2, CNTN5, COX6A2, DNAJC22, DUSP2, EPPK1, ERVW-1, FCGR1A, FCGR3A, FCRL2, FREM2, GAPT, GLP1R, GPR65, GZMK, IGL, IL1B, IL1RN, IL24, KCNJ5, KLRB1, KRT18, LAMC3, LCK, LEFTY2, LILRB4, LTB, LY86, MMP13, MYH14, MYO18B, MYO3A, MYOC, NIBAN3, NLRP2, NMRK2, NOMO3, NRG3, OR51C1, PAK5, PIMREG, PLEK2, PPP1R9A, PRG4, PROM1, PTCHD1, PTPRQ, RAB39A, RFX8, RLBP1, RPRM, SAMD3, SHISA9, SIT1, SNAP25, SPHKAP, SPP1, SYNPR, TMEM156, TMEM200C, TNFRSF9, UBE2C, VNN1

Column: Table_1.XLSX-Brain_-_Caudate_basal_ganglia-ID
Genes (41): APBB1IP, BIN2, BLNK, C3, CARD11, CD33, CD74, CD84, COL8A2, CSF1R, CYBB, DOCK2, DOCK8, FCGBP, FCGR3A, HPGDS, IGSF6, ITGAM, LAPTM5, LAT2, LILRA1, LPAR5, LST1, MILR1, MYO1F, NCF1, NCKAP1L, OTULINL, PLD4, PTAFR, PYCARD, RASAL3, SASH3, SLC17A9, SPN, SUSD3, SYK, TIPE2, TLR10, TMEM119, WDFY4

Column: Table_1.XLSX-Brain_-_Hypothalamus-ID
Genes (8): ANKRD33, ANKRD37, KRT38, MLANA, NOS2, PRSS55, VCX3B, ZNF254

Column: Table_1.XLSX-Brain_-_Spinal_cord_cervical_c-ID
Genes (414): A2M, ABCC4, ABI3, ABRACL, ACBD7, ACP3, ACTN1, ADAMTS15, ADAMTS19, ADAP2, ADGRE1, ADHFE1, ADPRH, AGMAT, AIF1, ALOX5, ALOX5AP, ALPK1, ANKRD18A, ANXA2, APBB1IP, APOBEC3C, APOC2, ARHGAP25, ARHGAP30, ARHGAP4, ARHGAP45, ARHGAP9, ARHGDIB, ARL11, ARPC1B, ASB5, ASCL2, ASS1, ATP10B, ATP13A4, ATP8B3, BIN2, BNC2, BTK, C16orf54, C1QA, C1QB, C1QC, C1QL2, C1RL, C2, C3, C3AR1, C6, CABP4, CALHM2, CALHM6, CAPG, CAPN13, CARD9, CCDC141, CCDC3, CCDC71L, CCR1, CCR5, CD14, CD180, CD300A, CD37, CD4, CD53, CD5L, CD68, CD74, CD84, CDNF, CEBPA, CEP55, CFI, CFTR, CHEK2, CHI3L1, CHI3L2, CHST15, CHST9, CLDN23, CLDN7, CLIC1, CMKLR1, COL8A2, COLGALT1, CORO1A, CPVL, CRYBB1, CTSB, CTSC, CTSD, CTSS, CTSV, CTSZ, CXCL12, CYBA, CYBB, CYFIP1, CYTH4, DAB2, DAO, DAPP1, DEF6, DENND1C, DENND2D, DOCK11, DOCK8, DOK3, DTX3L, EBI3, EHBP1L1, EIF4EBP1, EMB, EMILIN1, ENDOU, ENO4, EPS8L1, ETNPPL, EVA1B, FAM110A, FAM20A, FAM78A, FAR2, FBP1, FCER1G, FCGBP, FCGR3A, FERMT3, FGR, FLI1, FOLR2, FREM1, FRK, FRRS1, FUOM, FYB1, FZD2, GAL3ST4, GAP43, GAS6, GBGT1, GBP2, GGA2, GIMAP1, GIMAP2, GIMAP4, GIPC3, GLRX, GMFG, GMIP, GNA15, GNAT1, GNGT2, GPR157, GPR160, GPR37L1, GPSM3, GPX1, GRN, GSDMD, HACD4, HAVCR2, HCK, HEPACAM, HK3, HLA-DMA, HMGCS1, HMOX1, IFI30, IFNGR2, IGSF1, IGSF6, IKBIP, IKBKE, IL10RA, IL12RB1, IL21R, IL27RA, IL6R, IMPA2, IMPDH1, INKA1, IRAG2, IRF5, IRF8, ITGA3, ITGB2, ITPRIPL2, KCNE3, KCNH8, KCNK13, KCNK6, KCNN2, KCNQ1, KCTD12, KMO, LAIR1, LAPTM5, LAT2, LCP1, LDHA, LGALS3, LGALS9, LGR5, LHFPL2, LHX6, LILRA1, LILRA2, LILRB1, LILRB2, LPAR5, LRRC25, LY86, LY96, LYL1, LYN, MAFB, MAN1A1, MAN2B1, MEIS1, MELK, MEP1A, MFNG, MILR1, MMP14, MNMIP1, MR1, MS4A14, MS4A6A, MS4A7, MSLN, MSR1, MTMR7, MYO1F, MYO7A, MYOF, NAGA, NCF1, NCF2, NCF4, NCKAP1L, NFAM1, NFATC2, NIBAN1, NKPD1, NLRC4, NRP1, NRROS, OMG, OSCAR, P2RY6, PALM3, PARVG, PDE6G, PDPN, PHETA2, PIK3AP1, PIK3CD, PIK3CG, PIK3R6, PIPOX, PLA2G4A, PLCB2, PLCG2, PLEK, PLEKHH2, PLPPR1, PPARG, PPP1R18, PPP1R36, PRAM1, PRKCD, PROCR, PRR32, PRR5, PRRG2, PRSS36, PSD2, PSD4, PTAFR, PTCHD4, PTGIS, PTGR1, PTPN6, PTPRJ, PTPRO, PYCARD, PYGL, RAB38, RAC2, RARRES1, RASGRP4, RBM11, RBM47, RBP7, RCC1, RCN3, RCSD1, RFXAP, RGS14, RGS19, RIPK3, RNASE6, RNASET2, RNF144B, RPS6KA1, S100A11, S100A4, SAMHD1, SAMSN1, SAPCD2, SASH3, SCIMP, SCIN, SERPINA1, SH3BP1, SH3BP2, SH3RF3, SHC1, SIGLEC11, SIGLEC7, SIGLEC9, SIPA1, SIRPB2, SLAMF8, SLC15A3, SLC16A13, SLC16A3, SLC1A5, SLC25A19, SLC29A1, SLC39A4, SLC49A3, SLC7A7, SLCO2B1, SLFN11, SLFN12, SMCO4, SNAI3, SNX20, SOAT1, SOWAHD, SP7, SPI1, SPINT1, SPN, SPP1, SQLE, SQOR, ST14, ST3GAL1, ST6GAL1, ST8SIA4, STAB1, STAC3, STAT6, STXBP2, SUSD1, SYCE1, SYK, TAGLN2, TCIRG1, TEC, TET1, TGFB1, TGFBI, TGFBR1, TGFBR2, TIPE1, TIPE2, TIPE3, TLR7, TLR8, TM6SF1, TMC8, TMEM102, TMEM106A, TMEM150B, TMEM176B, TMEM244, TMEM51, TMIGD3, TMSB10, TNFAIP8, TNFSF13B, TOR4A, TPPP3, TPST2, TRABD2A, TRAM1L1, TRERF1, TRIM29, TRIP13, TRPM2, TRPV2, TRPV4, TSPO, TTC32, TYROBP, UCP2, UNC93B1, VAMP8, VAV1, VIM, VSIG4, WAS, WDFY4, ZBTB42, ZC3H12D, ZNF365, ZNF483, ZNF536

Column: Table_1.XLSX-Whole_Blood-ID
Genes (5): CD1E, ITIH5, PCDH17, RBM24, TRIM54

Column: fgene-12-696836.nxml--Gene
Caption: of genes found in CRP and MCP1 data, respectively, regardless of tissue types (Supplementary **Table 3**)  Overlaps of TWAS associations and DE genesC2PSD4PPP1R18PTPRJRP11-238F2.1FRKCD1EMICA
Genes (7): C2, CD1E, FRK, MICA, PPP1R18, PSD4, PTPRJ
